Paper: PMC10291506
Gene lists read by software from the paper's tables and supplementary files (Rummagene). Names were converted to human gene symbols, whatever the organism studied; row order is not kept.

Column: mmc2.xlsx-TCGA_diffuse_glioma-Symbol
Caption: the top 25 negatively correlated (non-NE) genes were included to make a new signature (**Data S1**)  Data S1. Cancer-specific NE signatures, related to Figure 1
Genes (46): ACTL6B, AMER3, ANXA1, ANXA2, BCL2L12, BCL7A, BRSK2, CASP4, CASP8, CD164, CD58, CDK5R1, CELF3, CHGB, CHRNB2, CLCF1, CLIC1, DPYD, DUSP26, FAM114A1, FSTL1, GDAP1L1, IQGAP1, JPH3, MAST1, MSN, MYL12A, NSG2, PLBD1, PRR36, PYGL, RAB27A, RAB32, RUNDC3A, S100A11, SCAMP5, SCRT1, SLC39A1, SMPD3, SP100, SPTBN2, TLCD3B, TMEM35B, TNFRSF1A, XKR7, ZDHHC22

Column: mmc2.xlsx-TCGA_PCPG-Symbol
Caption: the top 25 negatively correlated (non-NE) genes were included to make a new signature (**Data S1**)  Data S1. Cancer-specific NE signatures, related to Figure 1
Genes (50): AP3B2, AXL, B4GALT1, BCL2L12, BICDL1, CARD6, CARMIL3, CAVIN1, DCLRE1A, DISP2, EHD2, GBP2, GNAO1, GSDMD, GYPC, INA, KCNQ2, KIF1C, LATS2, MAP1A, MAPT, MAST1, MYL12A, MYL9, MYT1L, NALF1, NEURL1, NFIB, PALMD, PPP2R2C, PRKG1, PTPN14, RAB39B, RBPMS, RIN3, SCN2A, SLC49A3, SPIRE2, SPTBN4, ST8SIA3, SYT14, TEAD2, TGIF2, TMEM63C, TRIP6, TTBK1, UNC79, UNC80, YAP1, YBX3

Column: mmc2.xlsx-TCGA_STAD-Symbol
Caption: the top 25 negatively correlated (non-NE) genes were included to make a new signature (**Data S1**)  Data S1. Cancer-specific NE signatures, related to Figure 1
Genes (43): ABCC8, AMER3, ANKRD22, ANXA2, ANXA3, BSN, CASP10, CELF3, CHGB, CHRNB2, CPLX2, EPHA2, EPS8L1, GBP3, GPRC5A, HRH3, IL18, INAVA, INSM1, ITGB4, KCNH6, LGALS3, LIPH, MLKL, MST1R, NMI, RIPPLY2, RUNDC3A, S100A10, S100A11, S100A16, SCG3, SEZ6, SH3RF2, SLC38A3, SRRM4, SYP, TFAP2A, TNFRSF10B, TRIM10, TRIM15, VWA5B2, XKR7

Column: mmc2.xlsx-TCGA_BRCA-Symbol
Caption: the top 25 negatively correlated (non-NE) genes were included to make a new signature (**Data S1**)  Data S1. Cancer-specific NE signatures, related to Figure 1
Genes (43): ACTB, ACTL6B, AJUBA, AMER3, BSN, C1R, C1S, CASP4, CDK5R2, CHGA, CHGB, CNN2, CPLX2, DPP4, EFNA4, GPX8, IL4R, KCNC1, LATS2, LGALS3, MPZL2, NAPB, NEUROD4, PPIC, RUNDC3A, S100A11, SCRT1, SERPINF1, SERPING1, SEZ6, SFT2D1, SNAP25, SYN1, SYP, SYT4, TAX1BP3, TCF7L2, TEAD2, UNC13A, WWTR1, XKR7, YAP1, ZFP36L1

Column: mmc2.xlsx-Metabric_discovery-Symbol
Caption: the top 25 negatively correlated (non-NE) genes were included to make a new signature (**Data S1**)  Data S1. Cancer-specific NE signatures, related to Figure 1
Genes (49): ANTXR2, ANXA1, AP3B2, APLP1, ARID5B, ASPHD1, BSN, C1S, CD55, CD99, CHGA, CHGB, CNN2, CTSK, DISP2, EMP1, GAS1, GPNMB, INSM1, KCNK3, LOX, MCUB, MYT1, NAPB, NSG2, PARP6, PDGFRA, PHF21B, PPIC, PRRX1, RTBDN, RUNDC3A, S100A10, S100A11, SCAMP5, SCG3, SERPINF1, SEZ6, SFT2D1, SNAP25, SYN1, SYP, SYT4, TAX1BP3, TEAD2, TMEM145, TMEM198, VIM, YAP1

Column: mmc2.xlsx-Neou_pituitary-Symbol
Caption: the top 25 negatively correlated (non-NE) genes were included to make a new signature (**Data S1**)  Data S1. Cancer-specific NE signatures, related to Figure 1
Genes (49): ACACA, ACSL5, AMER3, ANXA1, ANXA2, APBB1, C3orf18, CKMT1A, CKMT1B, CLIP3, CXCL1, CXCL5, CYB5R2, DLGAP3, DUSP15, EMP1, FADS2, FAP, G6PD, GPX8, GSTM2, HCN3, IFITM2, LGALS3, LOX, LRG1, MAPK8IP1, MAPK8IP2, MAPRE3, MMP14, MPP2, NFIB, NNMT, OGDHL, OSMR, RND2, S100A16, S100A4, SLC35F4, SNAI2, SREBF1, SYN1, TGIF1, TM4SF1, TVP23A, USP35, VIM, WWTR1, ZFP36L1

Column: mmc2.xlsx-Weishaupt_medulloblastoma-Symbol
Caption: the top 25 negatively correlated (non-NE) genes were included to make a new signature (**Data S1**)  Data S1. Cancer-specific NE signatures, related to Figure 1
Genes (50): ANXA1, ATP6V0A1, BACE2, BLCAP, CAST, CDH18, CDK5R1, CELF4, CLIC1, CPEB3, CREB3L2, CRTAP, ELF1, FLNA, GALM, GPR12, GPX8, HDAC1, KCTD13, LAMB2, MAPRE3, MAST1, MMP24, MPP3, MRC2, MSN, MYT1L, NEK7, NEUROD2, NOTCH2, PDXP, PDZD4, PLS3, RALGPS1, RAPGEFL1, RGS7, RUNDC3A, SDC2, SERPINH1, SH3GL3, SHC1, SLC9A6, STXBP1, SUCLG2, TIMP1, TMEM123, VCL, WNK2, ZBTB18, ZC3HAV1

Column: mmc2.xlsx-GSE52390_sarcoma-Symbol
Caption: the top 25 negatively correlated (non-NE) genes were included to make a new signature (**Data S1**)  Data S1. Cancer-specific NE signatures, related to Figure 1
Genes (50): ADAP2, ALOX5, AP1B1, C3AR1, CACNA1G, CBX2, CD14, CD163, CD44, CD68, COL2A1, CRABP1, CSF1R, CUX2, CYBB, DOCK2, ESPN, EVI2B, FAM222A, FCGR2A, FERMT3, FGF11, FGFR3, FLRT1, FYB1, HAVCR2, HLA-B, HLA-F, HNRNPA0, ISYNA1, ITGB2, KIF1A, LAPTM5, MS4A6A, MYL6B, MYOF, NSG1, NTNG2, NXPH4, OBSCN, PDZD4, PRPH, RIMBP2, SALL2, SBK1, SLCO2B1, TGFBR2, TNFSF10, YBX2, ZIC2
